Paper: PMC12284189
Source: Rummagene, which extracts columns of genes from supplementary tables. Genes are given as human symbols even where the study used another organism, and not in the table's order.

Column: 41467_2025_62132_MOESM5_ESM.xlsx-Human_snRNA_NMF_metaprograms-Gene_lists_of_human_snRNA-seq_NMF_programs_related_to_Figure_1_and_Supplementary_Figure_2
Genes (50): ACTB ALB AMBP APOA1 APOA2 APOC1 APOC2 APOC3 APOE ATP5F1E B2M CALR CD63 CLU CTSD DLK1 EEF1A1 EIF1 FABP1 FAU FGA FGB FTH1 FTL GAPDH HLA-A HLA-B HP HSPA5 IFITM3 KRT18 MIF MT1G MT2A NUPR1 ORM1 ORM2 PRDX1 PTMA RARRES2 RBP4 SERF2 SERPINA1 SERPINA3 TPT1 TTR UBA52 UBB UBC VTN

Column: 41467_2025_62132_MOESM5_ESM.xlsx-Human_snRNA_NMF_metaprograms-Unnamed_1
Genes (50): AASS ABCB11 ACSM2A ACSM2B ADARB2 ADH4 AFM AKR1D1 ALB ALDOB BAAT BHMT CFHR4 CPS1 CTNNA3 CYP2A7 CYP2C8 CYP2C9 CYP3A4 CYP3A43 CYP3A5 CYP3A7 DPYS EBNA1BP2 ESR1 FMO5 G6PC1 GHR GPC5 HAL HGD INSIG1 MLIP PCK1 PDE3B PDK4 PLG PPARGC1A SDS SLC22A25 SLC2A2 SLC38A4 SLCO1B1 SOX5 SRRM4 SULT2A1 TAT TENM2 TF TPRG1

Column: 41467_2025_62132_MOESM5_ESM.xlsx-Human_snRNA_NMF_metaprograms-Unnamed_2
Genes (50): ABCC6 ACSS2 ADARB2 AFP ALB ALDH1L1 ARHGEF10L C3 CA5A CAPN12 COL18A1 COL2A1 COL5A1 F2 FDPS FTCD HMGCS1 HPN HSP90AA1 IQSEC1 ITIH3 ITIH4 LSS MFSD2A MLXIPL MSMO1 NDST1 PCSK6 PHF21B PLIN5 PNISR PNPLA3 POR PPARA PRKAG2 RBM39 RXRA SACK1B SERPINE1 SERPINF2 SFXN5 SHANK2 SLC22A7 SQLE SRSF11 TAFA5 TF UPB1 VAV2 ZBTB16

Column: 41467_2025_62132_MOESM5_ESM.xlsx-Human_snRNA_NMF_metaprograms-Unnamed_3
Genes (51): ANLN APOLD1 ARHGAP11A ARHGAP11B ASPM BRCA2 BRIP1 BUB1 BUB1B C21orf58 CDC25C CENPE CENPF CENPI CENPK CENPP CIT DEPDC1B DIAPH3 DTL ECT2 EZH2 FANCI HELLS HMMR IQGAP3 KIF11 KIF14 KIF15 KIF18B KIF4A KNL1 LMNB1 MELK MKI67 MYBL1 NCAPG2 NDC80 NEURL1B NUF2 NUSAP1 PARPBP POLQ PRC1 RACGAP1 RRM2 SLC10A4 SMC4 SPC25 TOP2A TPX2

Column: 41467_2025_62132_MOESM5_ESM.xlsx-Human_snRNA_NMF_metaprograms-Unnamed_4
Genes (50): A2M ABCA13 ALOX15B AOX1 C5 C9 CDH18 CFH CFHR3 CHI3L1 CHSY3 COL24A1 CP CRP CXCL2 CYP2E1 CYP3A4 DKK1 FAAH2 FGB FGG FGL1 GLUL KCNT2 LBP LRP1B MME MTNR1B MYO3B MYOM1 NAV3 NNMT PDE4D PLA2G2A PLA2G7 PRR27 REG1A RGS2 RHOBTB1 SAA1 SAA2 SAA4 SERPINA3 SGCZ SLCO6A1 SSX3 STEAP4 STRIT1 SULT1C2 ZNF385D

Column: 41467_2025_62132_MOESM5_ESM.xlsx-Human_snRNA_NMF_metaprograms-Unnamed_5
Genes (50): AKT3 ANK3 ANKRD30A ANXA4 AOAH BCL2 BICC1 CCND3 CDH6 CELF2 CFTR CHST11 CTBP2 CTNND2 DCDC2 DGAT2L6 EPB41L4A EPHA6 FGF19 FLRT2 FMN1 FRAS1 FYN GLIS3 GRHL2 GRK3 ITGB8 KIAA1217 MAML2 NEBL PBX1 PDE4D PDGFD PIK3CD PKHD1 PLVAP PLXDC2 POU2F3 PRICKLE1 PTPRM RBMS3 RIPOR2 SAMSN1 SKAP1 SLC12A2 SLC4A4 SLC9A3 SRGN VWF WWTR1

Column: 41467_2025_62132_MOESM5_ESM.xlsx-Human_snRNA_NMF_metaprograms-Unnamed_6
Genes (51): ABCC2 ABCC3 ACADVL AGAP3 ANKRD11 AP3D1 BCR BID BOP1 CACNA1H CHLSN DEAF1 DHX34 DNAJC2 EEF1D EIF3A EIF3B FAM20C GPI GSE1 GTF2IRD1 HSP90AB1 HSP90B1 HSPD1 LENG8 MACROD1 MAN2C1 MAPK8IP3 NOP56 NOP58 NUCLEOLIN PDCD11 PLEC PLOD3 PUS7 RAI1 RAP1GAP RNF213 RRBP1 SEPTIN9 SIPA1L3 SKI SLC10A7 SLC4A2 TAF4 TBC1D16 TMEM120B TNRC18 TRAP1 USP36 XPO5

Column: 41467_2025_62132_MOESM5_ESM.xlsx-Human_snRNA_NMF_metaprograms-Unnamed_7
Genes (50): AKAP12 AKR1C1 ANXA2 ASAP1 BACE2 BACH2 BICC1 BIRC3 BNIP5 CCL20 CCND3 CD44 CREB5 CXCL8 DAPK2 DTNA ENAH FGF13 FGF14 FGF19 FMNL2 FNDC3B FSTL3 GALNT18 GBE1 HKDC1 ITGAV KLF6 KLF7 KLHL29 KYNU MAP2 MMP7 MT2A NTN4 PLA2G4C RNF213 SAMD4A SERPINE1 SLC6A6 SLC7A11 SOD2 SOX4 TGM2 TM4SF1 TNFAIP3 TNFAIP8 TSHZ2 TXNRD1 VMP1

Column: 41467_2025_62132_MOESM5_ESM.xlsx-Human_scRNA_NMF_metaprograms-Gene_lists_of_human_scRNA-seq_NMF_programs_related_to_Figure_1_and_Supplementary_Figure_2
Genes (50): A1BG AGT AHSG ANGPTL8 APCS APOA1 APOC3 ATF5 CD14 CFB CHI3L1 COXFA4L2 CP CRP CYP2D6 CYP2E1 DLK1 EEF1A2 FGA FGB GSTA1 HP HPX HRG IGFBP1 IGFBP2 IGFBP3 LBP LRG1 NNMT NPW NR0B2 NTS ORM1 ORM2 PLA2G2A PTGDS S100P SAA1 SAA2 SAA4 SCD SERPINA3 SNCG SPINK1 TF THRSP TIMP1 TRIB3 VTN

Column: 41467_2025_62132_MOESM5_ESM.xlsx-Human_scRNA_NMF_metaprograms-Unnamed_1
Genes (50): ADH1C AKR1B10 ATP5ME ATP5MF ATP5MK CAMTA1 CCL25 CKS2 COX6B1 COX6C COX7B COXFA4 COXFA4L2 CSTA DAD1 DBI DDT DEFB1 FABP1 FTH1 FTL FUOM FXYD1 GCSH GSTA2 GTF2A2 HINT1 HNMT KRT10 LGALS1 LSM5 METTL5 MIF NDUFB1 NME2 POLR2F PRDX4 RANBP1 RBP1 S100A13 S100P SLIRP SNRPD3 TAF9 TM4SF5 TXN UFD1 UQCC5 UQCRH YBX1

Column: 41467_2025_62132_MOESM5_ESM.xlsx-Human_scRNA_NMF_metaprograms-Unnamed_2
Genes (50): ARHGAP18 BHLHE41 BIRC5 CAPN6 CCN2 CDKN3 CENPF CENPW CLDN10 CTDSPL DCDC2 EHF ELMO1 FABP5 FRAS1 FST FXYD2 GP2 HEG1 HOMER3 HSD17B2 ITIH5 JCAD KRT19 KRT23 LDHB LOX LYAR LYZ MKI67 MMD MYO10 PDX1 PHF19 PODXL2 POLR1G PTTG1 RRS1 S100A1 SERPINE2 SOBP SPHK1 SRARP TCIM TESC TGFBR3 TM4SF1 TROAP UCHL1 VEPH1

Column: 41467_2025_62132_MOESM5_ESM.xlsx-Human_scRNA_NMF_metaprograms-Unnamed_3
Genes (51): ABCA6 ABI2 AFDN ALCAM APOB ASPG ATR CCDC14 CCDC144A COL27A1 CPS1 CPT1A CTNND1 CYP3A5 CYP4F3 DST ELL2 ERRFI1 FMO5 FNDC3B GDA GPAM GPLD1 HAL KLHL29 LONP2 MLXIPL N4BP2L2 NBPF12 NFIA NRBP2 NSUN6 ONECUT1 PANK3 PARP14 PEG3 PPARGC1A PPP2R1B PROX1 SLC10A4 SLC10A5 SLC13A5 SLC38A4 SREBF1 THSD7A TLE1 TOR1AIP2 TP53INP1 TUT4 VPS13A ZKSCAN1

Column: 41467_2025_62132_MOESM5_ESM.xlsx-Human_scRNA_NMF_metaprograms-Unnamed_4
Genes (50): ABCG1 ACOX1 ALPK3 ATF3 BMP2 CCL20 CCN1 CD44 CPD CTNND1 DEPDC7 DKC1 DST DUSP5 FOS FRMD4A G3BP1 GRHL1 HSD17B7 HSPA6 HSPB1 HSPD1 HSPH1 IER5 IGF2 IGF2BP1 JUN JUNB KHSRP KLF6 MAN1A1 MCL1 NAV2 NR2F1 NR4A1 PLEKHA4 RHOB RND1 SERPINE1 SERPINH1 SETX SGTA SLC16A1 SLC20A1 SLC38A2 SOX4 TM4SF1 TRA2B ZFAND2A ZNF791

Column: 41467_2025_62132_MOESM5_ESM.xlsx-Other_gene_signatures-Unnamed_1
Genes (49): ABCA8 C9 CALCB CALCR CCDC141 DAAM2 DIRAS3 DPYS DSCAML1 EDA F13A1 FAM177B FGF13 FOLR1 FZD9 GABRB2 GPRC5B GULP1 HRH1 HTR2B IL2RA KHDRBS2 KLHL13 LGI2 MACROD2 MAMDC2 MPPED2 NPAS3 NSUN7 OLFML1 PCDH12 PDE7B PLEKHG5 PLXDC1 PTH2R RNF150 SCML2 SCN9A SEMA6C SLC28A1 SOX5 SYNDIG1L TMEM236 TNFRSF25 TRIM50 TSPAN5 TTN VWCE WLS

Column: 41467_2025_62132_MOESM5_ESM.xlsx-Other_gene_signatures-Unnamed_2
Genes (50): ADAMTS17 ADAMTS2 ANKS1B ATRNL1 C4BPA CADPS2 CALHM5 CD5L CDH5 CETP CHRD CROCC2 CXADR DSCAM EGFR ELF5 EPB41L4A EYA4 FAM169A FRK ITLN1 KCNJ10 KIAA1217 KREMEN1 KRT19 MARCO NAALAD2 NDST3 NOTCH3 PARD3B PHKA1 PIEZO2 PLPP2 PTPRB RBMS3 SCYGR4 SELENBP1 SLC16A9 SLIT2 SPSB4 STOX2 SYTL4 TIMD4 TMPRSS4 TMTC1 TRIM9 TSPAN6 UNC5C VCAM1 WNK2

Column: 41467_2025_62132_MOESM5_ESM.xlsx-Other_gene_signatures-Unnamed_3
Genes (50): ADAMTS14 ALG1L2 AMER1 ANKRD33B APOL3 BATF2 BMAL2 CD274 CHI3L1 CMPK2 CR1L CXCL10 CXCL11 CXCL9 CXorf65 ETV7 EXOC3L1 GBP1 GBP4 GBP5 GNAL GP1BA HAPLN3 HESX1 HSD11B1 IFI44L IFIT1 IFIT2 IFIT3 IGFBP1 IL21R IL27 IL31RA IL32 IL4I1 MCOLN2 MX1 PDGFRL PLA2G2D PLPP7 PTGDS RBP4 RIPOR3 RSAD2 SLAMF1 STAP1 TMPRSS13 TNFRSF4 UBD ZNF391

Column: 41467_2025_62132_MOESM5_ESM.xlsx-Other_gene_signatures-Unnamed_4
Genes (49): ACY3 ADRA2B ALPK3 APLP1 AREG ATF3 CALCA CAVIN2 CBARP CCL3 CCL3L1 CCL4 CCL4L2 CD207 CD69 CH25H CST7 CYB5D1 DUSP2 DUSP5 EGR1 ENHO FCER1A FOSB GEM GPR183 HAS1 HIC1 ICAM4 ICAM5 IL1A IL1B KLF4 LAYN MAFF N4BP3 NPHS1 NR4A2 NR4A3 NRARP OR2B11 OXCT2 PPP1R14A SCHIP1 SIGLEC6 SLC8A2 SPIB TAMALIN TCEA3

Column: 41467_2025_62132_MOESM5_ESM.xlsx-Other_gene_signatures-Unnamed_5
Genes (8): ACSL4 ATF4 COX7B COX7C GPX4 NDUFA1 NDUFA6 NDUFA9

Column: 41467_2025_62132_MOESM5_ESM.xlsx-Other_gene_signatures-Unnamed_7
Genes (50): AK4 ALDOC ANGPTL4 APOA2 ATF5 BNIP3 CD276 CLEC5A CSF1 ECM1 EGLN3 EMP1 ENO1 ENO2 FABP4 FCGBP GAPDH GATM HK2 HLA-DRB5 HSD3B7 IL1RN IL4I1 INF2 INHBA ITGB8 LDHA LPL MAD2L1 MATK MIF MMP12 MMP9 MYL9 NBL1 NES NIBAN2 NPDC1 P4HA2 PFKP PKM RNASE4 SCD SLAMF9 SLC2A1 SLC2A5 SLC6A8 SPP1 TM4SF19 TNFRSF9

Column: 41467_2025_62132_MOESM8_ESM.xlsx-Fig_S7-Fig_S7F
Genes (6): ACSM2B APOE CLU FMO5 HMGCS1 SQLE
